Source: Rummagene, which extracts columns of genes from supplementary tables. Genes are given as human symbols even where the study used another organism, and not in the table's order.

Genes (8): PARD3, CDH2, CCL20, DAW1, CFH, HMGB4, CSMD2, B3GAT2
Column: animals-15-01890.nxml-Table_2-Gene_Name

Genes (5): CDH2, CCL20, PARD3, B3GAT2, CFH
Column: animals-15-01890.nxml-Table_3-Intersections

Paper: PMC12248804
